Paper: PMC12917170
Gene lists read by software from the paper's tables and supplementary files (Rummagene). Names were converted to human gene symbols, whatever the organism studied; row order is not kept.

Column: 41467_2026_68509_MOESM4_ESM.xlsx-Fig_1-Fig_1A
Genes (1186): EPHB4 FLOT2 BATF2 RUSC2 MTHFR PTP4A2 YDJC GPR3 FCSK FAHD2B SLC16A1 ZBTB38 PARP12 MAST2 SPATA31H1 ANXA9 GALM HHEX CASS4 LCA5 AIFM2 CTNNAL1 GABARAPL1 F12 MAP4K3 ZNF33B BMI1 ABCB6 GNB1L SH3BP5 CTH MZT2A SLC25A13 AKTIP TPST2 PRELID2 NACC2 MCFD2 HSPA1L PNPLA4 OPLAH ARVCF HINT3 FAM222B AHI1 GLIS2 RHOH GIPR AMPD3 RUFY2 ECM1 TET1 SFXN5 CSNK2B GHITM KRT8 TREML2 SDE2 ATP6V1E2 POLB NOS3 NLK ACOT9 MARCHF3 CLCN3 GOLGA8B GADD45A VWA5A TMEM156 CTSH RHEBL1 BBS1 PHACTR2 SNX10 ICAM2 CENPO BAIAP2 CMIP AZI2 F2RL3 BRME1 TLNRD1 FCGR2A OBSCN MAGI1 KCNK5 CCDC136 ITGAV ARHGEF11 AIG1 HS2ST1 ENO2 ZNF697 SLC35F2 LRP10 RNF5 IL27RA CYFIP2 C2orf92 C16orf95 WASL SBDS ZSCAN31 CYB5R5 STXBP1 FBXO21 RHOBTB3 MIS12 GTSF1 NEK2 ZEB1 ACVR1 ZNF281 SLAMF6 ZNF14 PXN FAM89A ARRDC4 NCALD OSBP2 C22orf39 DDAH2 SLC11A1 TOP6BL UBE2L6 TRIM52 ARRDC3 EPN2 DIPK1B RAB5A SMIM14 DNAJB5 YOD1 MFSD6 POC1B-GALNT4 ARL15 DGCR8 MPP1 ELK1 NIBAN1 RAB11FIP1 IGSF3 RBM38 CCDC28B FYN GET1 SULT1A3 RNF217 KLHL5 NOL3 MTMR1 PARP16 SGTB ZFHX3 ARHGAP6 CLIC2 STXBP5 RAB3GAP1 ABHD5 MPZL3 AK1 NCOA1 FGGY NIBAN2 RAB6B IMMP2L CA11 TMEM14C WASF1 STAT3 RGCC DYRK3 STAR DPH5 ST6GALNAC4 IKZF4 DST IMMP1L S100A13 ZNF501 GET4 TUBB3 TSEN15 H1-2 SIRAL2 MPC2 PIP5KL1 ANXA1 MICAL2 PLEKHH1 ZFP69B PPT2 STK40 NR6A1 PYCR1 SH2D3A KCTD7 TCEA1 H2BC11 ZNF219 NPIPA5 SLC19A2 C1orf198 CDC25C MAP1LC3B KCNQ4 ZNF589 HEMK2 RAB11FIP5 SDC4 LEPR PMP22 CPEB4 GNL1 RPS6KC1 TCEAL8 SUN1 CORO6 RPL39L TGM2 PHGDH LRRC20 ELOVL6 USP27X TLCD5 GOLGA6L9 GOLGA2 TRNAU1AP HDAC7 PGRMC1 EIF2D IFITM3 ALDH2 SLC25A42 AGPAT4 TRDMT1 CALU BLVRB HSPA1B C19orf81 SEMA4G FAM3A RBSN PLEKHA8 VWDE CRY1 GARRE1 NUDT13 RAB40C KDM7A TNFAIP8 MAST4 UBAC1 ZKSCAN3 RNF32 C4orf33 CCDC92 AGK RPP21 QPRT DNPH1 KRT10 DHCR7 PRDX6 PSMD5 TIMP1 CTNNBIP1 CDC14A H2AC25 MINDY3 SLC9A5 ZNF320 SPTB FCHO2 PLCG1 LTK LYL1 GPD1L CTSF ARL4A PIGW RBM41 EPM2AIP1 TSKU TES ZNF197 TMEM134 RDX ZNF771 LRIG2 TCF4 CLCF1 HIGD1A ZNF275 SIRT5 DGCR2 PLSCR1 DHRS11 TIMM8B OTUD5 SOCS2 SNTA1 TMT1A ISYNA1 MTHFD2L KIFC3 APOBEC3D CASKIN2 SNAP29 TPM1 VIM ST3GAL2 YES1 RAP1GAP BET1 DNASE2 DMPK QRICH2 MED15 ETS1 ICAM4 SEMA6C RTL10 PRKAB2 EID1 KLK1 ASNS PER3 SLC6A9 SLC38A6 TGIF1 RBP5 PRDX5 KAZALD1 TFR2 KCNIP2 UFD1 FXYD5 ABL1 OAT KIAA0040 DYNC2I1 IFITM1 APOM MICALL2 ZNF791 TCF7 ZNF726 MTHFS ZNF514 H4C14 SPTBN1 ULBP1 ARV1 TIPARP HSPA6 ARL17A SLC31A1 ARL17B ZNF841 MAP3K5 CBS IER3 TBCE C14orf93 TLCD2 STON2 AQP3 EVA1B AJUBA LCLAT1 ZNF664 GGPS1 PRPF40B ASCC1 DZIP3 HLCS FER NLRP2 E2F5 APBA2 THEM4 VHL STX1B DNAJC1 GALNT4 FAM171A2 MYO1D LRRFIP2 PCOLCE FKBP14 STRIP2 EEF1E1 NET1 ZFYVE9 CASP9 MSANTD3 PTPN4 PHOSPHO2 LYPLAL1 SANBR MLXIPL C18orf32 MINDY4 STX2 MYCL GSDMB MRTFB H2AC11 PHACTR1 DYNLT2 SPATS2 ZBED8 PPP1R3E TMEM263 OSR2 CMTR1 CD55 PPM1E GORASP1 RTL8A SLC39A7 SDHAF2 ANO9 PTP4A3 IER2 EPAS1 STC2 PHC1 UROD ZNF205 DMXL1 FLOT1 TCAF1 PLCD3 AMFR SLC44A2 SYCP2L TTC32 COQ4 CHCHD6 TOM1L1 RAB3IL1 ECE1 LAPTM4B DTWD2 RDH10 ABRAXAS1 CYP2R1 LARP6 POGLUT2 FBXL13 CIZ1 UBE2K G0S2 TEAD4 MYH10 VCL PPIL2 UBXN2A ZFPM1 CRYZ CISH ANKS6 CD52 GPR63 TMEM63A FAM241A CTNND1 CTPS2 GIPC3 SLC35E2B PSRC1 GOLGA6L4 PELI1 STX3 BCL6 IL23A PRKCA ADGRL1 BSDC1 IFRD1 CEP44 PSAP CREG1 OARD1 SPC25 BKGD PPOX HIP1R TTLL3 RILP HYOU1 GAD1 FSBP HSF4 BMP2K PEAK1 ANTXR2 NQO1 TOMM6 SLC6A8 KRT18 MMP15 RUFY3 TYRO3 PLXNA3 KREMEN1 PPM1F PHKB RHBDD2 IQSEC2 SOHLH2 TMBIM1 TOP3B MTFMT GATAD1 TMEM63B FBXO10 P2RY1 KLC2 CPLANE2 DLX2 MCUB MRPL10 PPP1R3B AP3S2 MYRF COXFA4L2 SYP MAP3K12 RAPGEF2 RHOC TBPL1 FAM135A PHLDB1 CDKN2AIP DEPDC4 CEMIP2 LAMB1 XRCC2 ZNF544 ZNF684 ANKRD23 NEB ABCA3 ARPC4-TTLL3 ACSS2 SLC25A23 CCDC169 USP20 MFAP3 NFKBIL1 SLC68A1 IL12RB2 KMT5A CCDC50 SULT1A4 BLTP3A HSD17B8 DGCR6L RAB3IP STRBP EXOSC6 HIRA NUTM2A NAMPT PHF19 DYNLT3 USP35 CASP6 CORO2A RHOBTB1 STAT5A SMIM29 CDH24 PPM1M NT5DC3 AIDA RUNX2 PDE8A MOV10 LMNTD2 MAPK11 NMT2 FGD6 MEIOB CDC42BPB WNT3 TRANK1 MAP1LC3B2 MAGT1 SLC48A1 MNMIP1 SEPTIN1 PFKFB2 EMID1 TBC1D7 LMBR1L CHPT1 IL20RB TSC22D1 ACSM3 TMEM62 SLC38A1 ARAP3 ARSK ZNF239 FAM8A1 ATP7B XK YY2 PICALM TTC7B FSCN1 ATF7IP2 THAP7 PLA2G12A TMUB1 HBA1 IGFBP4 KIFAP3 TUBB2A KCNMB3 NEDD4 LNX1 ATP7A SLC25A4 TENT4A HDDC2 TFDP2 PTPRB CLIP1 TMEM164 PPP1R14C ADAMTSL4 SLC35D4 GSTM4 MAPDA NCAM2 MEF2B NEK1 TRMT10B GMPR SLC27A2 CDKN2D HNRNPA1L2 ZNF311 SYTL1 ACVR2B HIP1 SEPTIN8 RAP2B GLI2 PTGES3L DDIT4 CPS1 LHFPL2 CLCC1 FBXO30 MAPRE3 DSC2 NEU1 SLC35F6 POU6F1 USP49 WARS1 JAG2 SUPT3H CDK2 NAV1 H4C12 NIPA1 ITGB1 NATD1 FAM13A SDF2L1 ETV4 ANPEP MLXIP KIAA0513 H4C15 ZNF609 MBOAT2 C12orf76 GAB1 TNNT1 LCMT1 SLC2A3 TSC22D2 KCNJ11 NHSL3 ATP8B2 ZMYND8 COA1 PTPRH GTPBP2 DGCR6 ANXA7 NUP214 TRAF4 HIPK2 C3AR1 SESN2 APBB2 PPP2R5B SLC2A14 SCARB2 MTA3 TNFRSF12A BBS4 FAM229A WWC2 HCN3 LPIN2 RTN3 MACROD1 C11orf24 HOXB4 RNF157 CNKSR3 CREM ZNF300 B3GNT5 FHL3 SPATC1L STX16 MITF ZNF347 CDC42EP4 ATP5IF1 NFE2 H2BC12 VSIG10L PIF1 YIF1B ERO1B TRIB3 NEO1 SERPINF1 POLR3G DBNDD2 GRPEL2 ECI2 FURIN SCARF1 GCLM BTN2A2 ZNF215 RUNX3 CRADD ALDOC MINPP1 LRFN1 TXNIP LRRC61 FNIP2 REPIN1 CYB561 CYSTM1 USP53 FRRS1 TRIM69 HSD3B7 RTN4 TTL USP6NL ARHGAP18 KAT2B LYRM9 SLC7A11 HSDL1 BCORL1 AGBL5 SPIRE2 CSRNP1 PLCD1 SORT1 XRRA1 VARS2 ZFAND1 TPM2 ANGPT1 SERPINH1 PIK3CA CMBL SH3TC1 ASAP2 TMEM231 SKIL PECR FKBPL UQCC6 SEC22C ATF3 ATG4A LDLRAP1 DNAJB9 AKR1C2 DNAJB4 STX17 FTH1 ZC2HC1C H2BC9 LTBP4 DLG5 MUTYH TIMM23B GALNT2 SNX9 RTL8C CHST12 IRF2BPL SGMS1 CLIC1 OSBPL3 TRIP10 MARCHF6 NFU1 ERAL1 ADAMTS14 REXO2 GSTM2 PRX HOXB7 PBX2 NUDT17 MEIS2 KLF3 C6orf89 C2CD2L GAS2L1 MARCHF8 IL2RB HOXB6 RAB27B BNIP3 HOXB3 PPP1R16B PPM1H MOCOS C3 CCND1 BSN PROS1 ETFBKMT TUBB1 FGF11 KLHL23 TGFBR1 PRR11 HIC2 ISOC1 PGBD1 ZNF24 DAPK2 SERHL2 LHX4 ANAPC16 ADAMTS6 NOTUM RDM1 CLSTN3 E2F3 NHERF2 AXL CFAP36 CFAP263 ATN1 EPHB6 H4C9 PPP2R5C IQCC SSBP2 NT5DC1 PITHD1 PLEKHH2 SPC24 CSF1 ZNF695 NDRG2 HMBS FAM3C OSBPL9 BCAT1 PTMS DOLPP1 HCN2 PIP4P2 NPL PRKAB1 HDAC11 CRKL RFX3 TBC1D4 TSPYL4 C17orf58 SARS1 PRKAR2B MAPK1 STAT5B NUTM2D ABHD16A PCDH9 EPS15 CAMSAP2 NAB2 BRSK1 GCAT APC2 IGF2BP1 ATP6V0A1 NAV2 C15orf40 RENBP CAPRIN2 SLC12A2 TIMM17B PDE4DIP GPR68 RAB11FIP4 UNC5B GOT1 HBA2 ADCY6 FGFR4 VEGFA GYPC DSTYK TMEM120B JRK PARD6B PLD1 DNMT3B PLA2G4B PLTP TMEM237 ZNF600 TLE5 CKS1B SIPA1L1 ICA1 BLVRA FAXDC2 SEMA4B ANO10 C11orf71 LAMA5 PRKCQ TXNRD2 OTUD7B PPP1R35 AKR1C1 BHLHE40 AP2B1 MRPL49 UNKL HK1 FAM177A1 NUDT12 PIP5K1B RWDD2A RBFOX2 GOLGA8A ARHGEF12 FKBP9 LPGAT1 KIF1B ATF5 MPZL1 TMC6 LPIN3 CMPK2 KHDC1 C8orf88 ATP2A1 PPP1R15A GFPT1 ADD3 ANTXR1 FAM24B GLUL CROCC NBAS DYNLT1 FAM114A1 ZSCAN30 JUP SLC35D2 NCOA7 CADM4 UNC13B TBL1X LRBA RGS3 TCEAL9 PCK2 MVD PABIR3 RUNX1 ZNF792 UBE2L3 MOB3B FADS3 ERBB2 MEAK7 ZNF555 FKRP SPRTN TSPAN13 MDK TMOD1 BCL2L1 TCP11L2 CCDC71L LPIN1 MAN1A1 POLR1H DNAAF3 ID1 FN1 KRABD3 SENP3 GLUD2 ICAM5 SAT1 ALG11 PDPK1 B3GNT9 PLEKHH3 KLHDC10 GATA2 MTERF2 DAG1 CIB2 HMGN5 CELSR2 TATDN3 RNF145 PABPC1L NT5C3B NFE2L2 NARF ATP11C NDUFA5 SWI5 AGAP4 MICAL3 CDR2L ITGA2B ZSCAN12 SLC26A1 CCDC74A SPIRE1 FZD5 ERFE VAMP4 ARMCX3 EPHX2 DAPK1 RNF168 PAQR6 PACS1 H2AC6 TMEM242 ZNF280B SYAP1 TMEM54 ST6GAL1 THAP5 GRB10 CFAP298-TCP10L ZNF518B TMOD2 COLGALT2 KDM1B SYNJ2 DDIT3 ICAM1 SSX2IP RFX7 C5orf34 THAP3 MAGI3 APOO CDC14B ITGB5 NLRP1 H2BC21 EGFL7 ZNF844 ANKRD33B ABHD4 MTRFR DNAJC12 PPP1R26 LMTK2 LDB1 PGRMC2 DUSP16 MSI2 AUNIP CCDC116 AGPAT1 AMOTL1 NUDT4 MBOAT1 ZNF449 UAP1 MAN2A2 CD2AP MRPL40 NBPF1 TWSG1 TENT5C PGM3 TMEM9 MUC1 CDC42EP1 ATG10 ACSM1 ACP2 LMAN2L TMEM41A CHST2 CDC45 BCR HSPA1A SLC22A23 PLXNA1 SSBP3 H2AC18 CTTN TSN TJP2 EPB41 PDLIM5 TESPA1 GK5 PFKM WIPI1 PDE4A ARHGAP21 FN3K FOXO3 PRKCB CAPZA2 IFT81 PIM2 GGT7 ADAM8 APOBEC3B KLHL27 JUN ARF5 RIMKLB WHR1 CKB HLF NGRN SLC25A25 SNAI1 TPMT DUS4L-BCAP29 H2AC19 CARD11 MIMS2 ITPR3 SVIP DUSP10 IFTAP DBNDD1 DOK4 ESYT1 CEP85L NDST1 KLHL36 MAP3K8 NQO2 APOC1 WDR45 MEX3B PC SDSL PANX2 GP6

Column: 41467_2026_68509_MOESM4_ESM.xlsx-Fig_1-Unnamed_5
Genes (1178): PCMTD1 CEBPD PHYH TOX4 ZHX3 TRIM8 ZNF341 CRLF1 SSH2 GRAMD4 ATAT1 AP1M1 TMEM109 MAP2K3 ZNF528 CTSZ FOXJ3 ATP5F1D NEK6 IKBKE FRMD4B CYTH4 S100A4 PLCG2 SFMBT2 HBEGF MT1X WWC3 BAX KAT14 ABR PDS5B APMAP CXCL8 ACSL1 MYO5A SH3YL1 ICOSLG ADISSP RPP14 PARP4 ZNF180 ITGB7 IER5L PRR14L PKIB SNRPB2 EAPP PLEKHM3 NLRP6 NXT2 ZNF615 TTC7A COMMD9 HELLS CPT1A COL9A2 CPNE8 FAM161A ARHGAP45 ZNF724 SORBS3 SKAP2 UBA7 ARL6IP5 MBNL3 LAIR1 TBXAS1 TMEM42 CTSS SLC16A3 FBXW9 HDAC9 SMAD6 BTBD3 SLC15A2 PIWIL4 PHF10 DPYSL2 PSME1 CLPB ITGAL EXOC3 CD101 ZNF337 ZNF438 CDC42EP3 TARBP1 THTPA DGLUCY KLHL42 MRC2 ZNF20 EFCAB14 ZNF43 KICS2 SLC16A5 CHSY1 LINGO3 PLAUR WDR90 CSRP1 USF3 GRB2 ZNF671 SH2D3C CDK6 DOCK2 ZNF585B INPP1 TRERF1 PDE7A ZNG1E TMEM250 SCNM1 CAT FAM43A ETHE1 TYMP UHRF1 ELMO1 SLC33A2 MGAT2 DERL3 PGAP4 LPCAT3 STX11 GIMAP2 ZFAT TNFSF10 DORIP1 C2orf76 TRIM9 PDE4D SH3BGRL3 PTGIR UMPS GATM CSF2RB HEATR3 CYLD MRAS POLR2A ZBTB45 INO80D PLXNC1 AVEN FGD3 TTLL1 HEYL CD33 BAG1 CLEC11A PDP1 IRGQ STK10 AZU1 ARHGAP26 ARHGAP1 PTPRU SLC27A3 RELL1 WIPF1 HYAL3 GPCPD1 ARHGAP27 SLC23A2 ZNF718 PLXDC2 MITD1 POU2F2 ACOX3 ARPC2 PEAK3 KATNAL2 ZNF577 SLC38A12 PBDC1 HIVEP3 ZSCAN5A PASK MEIS1 CYB561D1 KAZN ATM FCF1 FUZ ZNF211 MCEMP1 MS4A4A ZNF331 NXPE3 MOB3C GSN CCDC117 GFI1 LGALS9 HVCN1 TIFA ZNF264 ASTE1 ABRACL NDRG1 CENPB COPS7A USP4 TRIO ST3GAL3 BRCA2 ZNF420 GPR135 MALT1 PARP10 SLC36A4 TPRA1 DCP1B HLA-A FAM107B ARHGDIB HSPA8 ARHGEF3 CARS2 VAMP8 DENND2B IMPA2 PRKAG2 FCGR1A GALNS CLN6 PLEKHO1 KCNK6 RUNX1 BMP8B CFD RRM2B CHAMP1 DOK3 GAA CEP128 ATXN1 OTUD4 PPP1R3D TLR1 TENT5A PAG1 ANKLE1 ABTB1 STX8 LATS2 ARRB2 ZBTB25 RIGI CSPG5 KCNN4 MYG1 ADGRA2 ZNF260 FADS2 AHSA1 MOB3A MCTP1 ZDHHC12 KCTD12 PPFIA4 DOCK6 IFI27L2 NOCT FRAT1 DBNL KBTBD8 ADA LYZ AHRR UBL3 STAC3 GLI4 ZYX GRK5 ANKRD44 CDV3 MS4A3 C9orf72 ZXDA TP53I13 RBM26 PARP11 AZIN1 HPS6 INPP5D CIITA UHRF2 SSH3 RHOBTB2 MLC1 CHST11 OSBPL5 CDKL1 ZNF235 MEF2D STK11IP NSMAF SLC25A35 ABCA2 ZNF480 ULK4 ACSL5 MARVELD1 HSPBAP1 IGF1R MROH6 PRKCD NUDT1 FZD2 LAMTOR2 NBPF14 GOLGA8O PLPP5 GRN NAA38 CSPG4 HOMER3 ORMDL1 ZDHHC11 ANXA6 B4GALT5 B3GNT8 GNG7 CNTD1 PNPLA6 FCER1G HDHD5 APEX1 CHKB CEP41 MYH9 ASIC1 TP53 ADPRM TOR1AIP1 SPI1 LRCH1 KBTBD4 ZNF223 MFSD1 GGT1 ZDHHC20 NOTCH2NLA KLLN PRKACB UPP1 APOLD1 ARB2A ZNF565 CBL SLC39A6 NRM FUT4 BIN2 MBNL1 ACADSB GPR137B ZNF25 UNC93B1 TMEM204 SLC37A1 SYNCRIP SEMA4A PLEKHA1 B9D2 XBP1 ZNF677 ZNF362 RAB4B FBXO32 EFR3A ADGRL3 MAN2B1 ST3GAL4 IL1RAP TSHZ1 GIMAP6 UBTD1 DENND3 CCDC171 SNX30 ATG16L2 KCTD18 CDC42SE2 SHISA7 SPATA20 AKAP7 LAMP1 ATP8B3 ACOT11 GHDC THEM6 H4C9 MPEG1 SYCP2 ZNF285 CCL5 ARHGAP17 ADD2 CCDC78 SFXN3 ADPGK ABHD14A TMEM102 CD37 SUN2 DMAC2L NPIPA8 YJEFN3 GRAMD2B RELL2 CASD1 PM20D2 ITPR2 BCKDHA APBB1 PYCARD PLEK TCTA PWWP2B MS4A2 LRP1 ZDHHC21 LAPTM5 DNAH1 DUSP18 PPP6R1 VLDLR RCBTB2 CUTC GMFG PRDM10 PSMB9 ZNF518A LPCAT1 ATP13A1 SIGMAR1 LRRC8C ZNF605 CSGALNACT2 POLI PATZ1 TMED8 FBXO33 TBC1D2B CTDNEP1 ZNF345 HPS3 MRPL44 PSEN1 LENG9 IRAK4 DISP2 MX2 UBA3 BLOC1S2 ACSS1 TTYH3 MAX PCDHGB2 MRPS2 MTMR11 STK32C NINJ2 ZNF335 GLA ZNF217 LILRA2 PTK2B CFAP184 GK B3GALT4 PNRC1 SORL1 NBL1 ZEB2 TRIM13 CCDC191 LRPAP1 LRRC27 ZNF66 APPL1 HDAC4 PPARA CNPY3 ASPHD2 PIK3CD ABTB2 C1QL3 RHPN1 SCO2 SETD7 HLA-DRA ZNF784 BSCL2 SASH1 TEP1 STX1A BMF MIS18BP1 GPR35 MTMR10 P2RX5 LAT PAK1 PODXL ASNSD1 MYO15B RHOB ARMC9 PLAU RGS16 MAST3 RPS6KA1 GLIPR1 CCDC159 EXO5 CD44 IFT38 ALOX12 INTS10 SYNGR1 PKD2 SIPA1L2 NAAA SIPA1L3 ATP8B4 DNAJC15 GPT BICDL1 CIBAR1 AMER1 CTDP1 IFNGR1 STX6 LMO2 ZNF707 ARRB1 FOXN3 ANKRD18B PAN3 COMMD5 ITGA7 HACD1 SAMD9 ONECUT2 TEX264 FNBP1 CALHM2 IRAG2 NCEH1 EMC10 CST3 TTC28 TBC1D8 WNT10B RASGRP2 CLTCL1 AP1S3 KIAA0930 FLII FKBP4 RFLNB FNDC10 EEF1A2 OVCA2 COQ2 MDM2 NIT2 FDXACB1 SPTLC2 COLGALT1 BAZ1A CBX6 ZHX1 RHBDF2 CERS6 ZNF383 TRIB1 C1orf162 ZFP14 BORCS8-MEF2B SNAI3 STK39 DCTPP1 CDIP1 DENND11 CFAP44 GSDMD ALG10B RNF122 SLC46A3 C2orf69 TRIM16 TAX1BP3 LONRF1 RMI1 DBI CYRIB RIN1 ESYT2 TLE4 RRS1 RAI1 ADI1 IL21R LTB4R2 VAV2 LRP8 SELPLG ZNF224 FOCAD MCMBP VASH1 CSTA GAS6 PYGL CRYBG1 DOK2 ME2 ADNP GCA C5 SH3KBP1 FAM91A1 PDLIM2 DENND10 PRR7 PBX3 PREX1 RASAL2 IRF1 SPHK2 SPART FABP5 LCP1 BRI3BP DUSP7 CLEC2D METRN ARHGAP4 PDE3B CD276 NR2C2AP NSF RHOF ST3GAL1 GAMT CAMKK1 PTDSS1 PLXNB2 C11orf21 FAM32A IVD RABEP1 BLTP3B CREB1 ZNF230 ZNF573 MANEAL PTMA NIN ABCD1 ATXN7L1 TANC1 ADAP1 MVP CDCA7L RPS6KA4 BAHCC1 ACAP1 TPP1 FES ZNF107 AKR1B1 VAV1 TMCO4 EVI2B ZNF286A PRPF8 GBE1 PHLDA1 MYO1E POLM AKAP13 HELB OSCAR S1PR3 ZFP90 ZNF234 DEPDC5 SNRPN GYS1 ZNF569 ALG1 YPEL2 MATK ASS1 LTB4R SLC36A1 BRMS1L ZRANB1 SEZ6L2 SLC25A28 FBXO41 SNRK RALGAPA2 PXK CD82 FOSL2 CASP4 AKAP8 ID2 MMP14 HLA-B WAS PER2 CORO1A MAML3 RBM15 ECH1 CRTC1 ADM5 ZNF296 LPXN TEF CCDC88B PCNX1 TBC1D3D JUNB CPEB2 ZNF546 SYK CTSA NLRC4 TRAF3IP3 GET3 ADAM22 ZBTB33 ATRN MSL2 OPN3 EMP2 ST8SIA4 ERAP2 PPCS MYO1F TP73 DTWD1 GPT2 FHL1 ZNF571 IL4R HECA APH1B SIGLEC12 EAF2 BBX GPR153 NUDT14 TFPT CFL1 QTGAL GOLGA8N RNF185 JOSD2 ZNF146 RIOX1 GMIP VAMP1 IMPACT ZNF229 RASA4B ATP11A PIERCE1 DNAAF9 RGS19 CRACR2A LGR4 RNH1 DDB2 JUND C12orf56 KIF27 NTSR1 STAT6 MCAT MARS2 SMCR8 NAIP NETO2 MRTFA JDP2 TSC22D3 SRGN HCLS1 RUNX3 ZNF490 ATXN3 ZBED1 MAPKAPK3 TGFBR2 MCM4 TNFSF13 MSRA GLRX SLC39A9 RGPD8 CNOT9 CDC123 SESTD1 LYSMD4 TSNARE1 ZBTB7A SLC66A2 WDR20 KDM2B IDH2 SUMF1 H3-7 PLD6 PRDX3 PTPN6 ZNF354A HLX ZNF101 PRSS57 TWNK BCL2 TBCEL ZC3H13 DDN TESC TNFRSF14 HOOK3 SETDB2 CFP CYBC1 NRGN ZDHHC6 MAP3K1 SLC12A7 MAP3K13 MTF1 OXR1 ABHD13 SQOR PYCR3 DOCK10 RPL29 PITPNC1 HLA-C ZNF506 RILPL2 HACL2 SGK3 MTIF3 SPRY3 MRPL33 DNAL1 ETV6 ZNF585A NDN ATXN7 UBTD2 SLC37A2 SWSAP1 NHERF1 CLUH ABHD15 FAM174C CACNB3 TIPE2 ZNG1A ZNF333 ATP1A3 ZNF597 IRX5 RPL22L1 ZNF284 BACE1 HACD2 TP53I11 DAGLB ITGAX CHURC1-FNTB ACTN1 NBPF19 CYBA EEF1AKMT1 PIGB PUM3 STON1 ISY1 UBE2W PTAFR PYROXD1 PSMB10 SLC75A1 ZNF334 GOLM1 NAGPA PIK3AP1 ZC3H10 ARHGAP23 DMAC2 BMAL1 GM2A TNS1 ETS2 SV2B MACROH2A1 SLC44A1 CD74 TRPM4 ZNF672 LYST INPP5A ZNF772 BNIP2 SYNE3 TTYH2 SHQ1 TEAD3 RAB20 SEMA4D ITGA3 SYT3 GPR132 TMEM9B OSGEPL1 WIZ ARL11 ODF2L MYEF2 ATP5F1A NLRX1 SERINC2 XYLT1 KCNC4 MTX3 SCAMP4 ZNF227 ELF1 ACVRL1 STBD1 MARCHF7 MYBBP1A MYCBP2 POLR1G HK2 CD70 GRPEL1 TRIM26 IZUMO4 CD83 PACC1 FBXL20 LST1 LMF1 SEMA6B RAB3D PECAM1 PLPPR2 TMC8 NAGA CARD8 CAPG ENG MYO18A ANKDD1A ZFP36L2 ADGRE5 SCO1 IL17RA ITGB2 RARA AGTPBP1 NCS1 SPOPL ZFP36 IQCE TRIM36 CSK BCKDK SCPEP1 CITED2 NCKAP1L MGRN1 TYSND1 QTRT2 NUDT16L1 POP1 SAR1A PITX1 LRRC45 NUDT7 TNFSF9 LRP11 RXRA PEPD AIF1 NOTCH2 TFEB ZFAND4 FOSB ZNF557 SNN CYRIA PDK2 B4GALT6 ZNF16 OAZ1 ACTR8 NCF4 P2RY8 RNF4 INSR TCIRG1 ZNG1B FAM120C EFHD2 CACNA2D4 GADD45B LDAH IKZF1 PGAM1 MAP10 FAM53B CYB5A GNAI2 FCHSD2 ADCY4 TBCB TMEM53 CREB3L2 ZNF658 TBC1D1 WDFY1 SLC25A19 VPS4B ZSCAN2 SLC27A1 CLYBL TXNL4A NFKBID DENND1C NEXN SLC12A9 SAMHD1 COMMD8 NUP62 ZBTB18 USP31 PLPPR3 PRKCE RRP7A ACER3 HYLS1 PSMB8 EFEMP2 ZBTB1 NME3 REEP3 STS FCGRT PELI2 RPS27L ABCA5 RIN3 PPP1R3F ZNF416 SLCO4A1 GANC GUCD1 PDE6D KCNAB2 DPP7 EBLN2 TST UGCG MEF2C GNAQ FOS ADCY3 PTEN ARHGAP30 ADPRH RNF38 ZNF200 ERLIN1 GDAP1 ZBTB47 RP2 RBFA FIG4 CNPY4 RAB43 LRCH4 LGALS12 CDKN1A TPRG1L NUDT18 SATB1 KRCC1 PPAN COL9A3 DGAT2 EFNB1 MICAL1 ZNF155 ZNF486 PIK3R1 CNTRL MYO1G NPDC1 MAIP1 TNFSF13B GPATCH2 MT2A ANXA4 PRICKLE1 MRPL17 KCNJ14 MYPOP EMILIN2 IQCN POMK HSPH1 DRC2 SLC25A29 HNMT HIPK3 LIMD2 TSPOAP1 ARSB PDK3 PDE1B DOP1B ZNF133 BAZ2B PPP3CA NRROS ABHD17B TRPM2 TEX30 KLF13 PHLPP1 PLCB2 GTPBP6 ZNF251 CYB561D2 DBP TSPO BTBD2 RBBP9 PTPRJ RCN3 NKG7 TMEM216 NPEPL1 ZNF624 ZFR ZNF350 IRF2BP2 ARHGAP9 LETM2 TP53RK CSF3R MPP3 SP110 ROBO3 ZNF875 CBR1
